Source: Rummagene, which extracts columns of genes from supplementary tables. Genes are given as human symbols even where the study used another organism, and not in the table's order.

Genes (8): ITGA2B CD81 CD14 SLC4A1 CD40 HSPG2 ICAM2 SELP
Column: ijms-23-04515.nxml--CD
Caption: iTop3 intensities of a choice of proteins that can be regarded as cell-type specific (**Table 2**)  cEV-associated cell-type specific proteins that were used to assess cell-type specific damage by way of transportCD14CD40ITGA2BSELPCD81ICAM2SLC4A1HSPG2

Paper: PMC9099550
